Gene lists read by software from the paper's tables and supplementary files (Rummagene). Names were converted to human gene symbols, whatever the organism studied; row order is not kept.

Genes (43): ADGRV1, APCDD1L, AQP9, CASP5, CHRDL2, CPA4, CWH43, F7, FCRL5, FDCSP, FREM1, GJB6, GPAT3, GREM1, HMGCS2, HSD11B1, HSD11B2, IGLL5, IL10, KCNJ11, KLK3, LDHD, MIXL1, MUC20, MZB1, OBP2A, OGDHL, PAEP, PAH, POU2AF1, PPARGC1A, RAP1GAP, RORB, SCARA5, SLC22A12, SLC22A6, SLC22A8, SLN, TMEM38A, TNFSF13B, VSIG4, XCR1, ZPLD1
Column: 8852388.f1.docx-0-Gene
Caption: Table S1: forty-three differentially expressed genes significantly related to overall survival in the log-rank test  Click here for additional data file

Paper: PMC7487089
